Gene lists read by software from the paper's tables and supplementary files (Rummagene). Names were converted to human gene symbols, whatever the organism studied; row order is not kept.

Genes (19): ASIC4, CCDC12, CHMP4A, DMXL2, GPAT4, GSN, H2BC4, HEYL, HSPA6, IL6ST, LDLRAD3, LTBP1, PKIG, PSMD6, RAB34, RNASEH2A, TIGD5, TMEM158, TNFRSF10D
Column: 41375_2022_1508_MOESM1_ESM.xlsx-Supplementary_Table_1-Unnamed_186
Caption: Here, we first confirm that the upregulated genes of the RUNX**1**  Supplementary Tables 1 to 7

Genes (21): CHMP2A, CLEC16A, CNIH2, ESYT2, H4C16, IGFBP2, MAST1, ORAI2, PAM, PPBP, PSMD7, RABL6, RHOA, SEC14L1, SLC25A29, SLC38A2, SUCLA2, TNNT1, TSC22D1, UMODL1, ZCCHC8
Column: 41375_2022_1508_MOESM1_ESM.xlsx-Supplementary_Table_1-Unnamed_187
Caption: Here, we first confirm that the upregulated genes of the RUNX**1**  Supplementary Tables 1 to 7

Genes (18): B3GNT5, CALCOCO2, CCS, DNAH8, DNASE1L1, JARID2, MAP7D1, MAST3, MOGS, MORC1, MRPL28, P2RY2, PPIF, PSMD8, PTP4A2, SH3BP2, TNPO1, TUBA4A
Column: 41375_2022_1508_MOESM1_ESM.xlsx-Supplementary_Table_1-Unnamed_188
Caption: Here, we first confirm that the upregulated genes of the RUNX**1**  Supplementary Tables 1 to 7

Genes (19): ARHGEF17, CASKIN2, CUEDC2, CYP4F3, EEF1D, FDX2, GNG14, GRIN3B, LTC4S, PARD3B, PSENEN, PSMD9, RAB27A, RIOX2, RPL26L1, RPS18, TNPO2, ZKSCAN4, ZNF688
Column: 41375_2022_1508_MOESM1_ESM.xlsx-Supplementary_Table_1-Unnamed_189
Caption: Here, we first confirm that the upregulated genes of the RUNX**1**  Supplementary Tables 1 to 7

Genes (21): ABO, AGTR1, ANKZF1, CCDC87, CD69, CD79A, ENTPD8, GLDC, H4C8, JUND, METRNL, MYT1L, NIBAN2, PPOX, PSME1, SLC9A7, TP53I3, TUBA4A, TYROBP, VAMP4, ZNF335
Column: 41375_2022_1508_MOESM1_ESM.xlsx-Supplementary_Table_1-Unnamed_190
Caption: Here, we first confirm that the upregulated genes of the RUNX**1**  Supplementary Tables 1 to 7

Genes (21): ACSS1, AGRN, ARHGEF7, D2HGDH, GGNBP2, GNA15, LASP1, LCN2, LUC7L2, NKAPL, PCDHGB7, PPCDC, PSME2, RAC3, RBM8A, SNX2, TASOR, TREM1, UBAP2L, VWF, XK
Column: 41375_2022_1508_MOESM1_ESM.xlsx-Supplementary_Table_1-Unnamed_191
Caption: Here, we first confirm that the upregulated genes of the RUNX**1**  Supplementary Tables 1 to 7

Genes (20): AKAP9, AMDHD2, ARHGEF17, FMC1-LUC7L2, GNAZ, H3C1, HSPB1, KIFC1, MED11, METTL5, OST4, PDCD6IP, PSME3, RAB27A, RIMKLB, SPNS1, SPX, TRIB3, TRPV2, XYLT1
Column: 41375_2022_1508_MOESM1_ESM.xlsx-Supplementary_Table_1-Unnamed_192
Caption: Here, we first confirm that the upregulated genes of the RUNX**1**  Supplementary Tables 1 to 7

Genes (20): CD8A, COMT, E2F4, FAN1, IER3, MYO15B, NECTIN2, NR3C1, P2RY12, PF4, PRSS8, PSME4, PTP4A1, RMND5B, RNF187, TRAF4, TRIP13, UBE2N, VAV1, ZBTB16
Column: 41375_2022_1508_MOESM1_ESM.xlsx-Supplementary_Table_1-Unnamed_193
Caption: Here, we first confirm that the upregulated genes of the RUNX**1**  Supplementary Tables 1 to 7

Genes (20): ATG9A, CHST12, FRAT2, GPR68, IFI35, LTBP3, PLAUR, PLEKHN1, PLSCR3, PSMF1, RGS6, SMIM33, ST6GAL2, TNFRSF1B, TRIP6, USP3, ZCCHC7, ZFP36L2, ZNF490, ZNF808
Column: 41375_2022_1508_MOESM1_ESM.xlsx-Supplementary_Table_1-Unnamed_194
Caption: Here, we first confirm that the upregulated genes of the RUNX**1**  Supplementary Tables 1 to 7

Genes (21): CCDC85B, CCL4L2, DBNL, EEF1AKMT2, ELP3, HNRNPL, HOXA2, JMJD4, MOV10, MTSS1, NOL4L, PDP2, PIM3, PTPN11, RASSF1, RTN1, STAC, STX6, TRABD, TRMU, ZNF787
Column: 41375_2022_1508_MOESM1_ESM.xlsx-Supplementary_Table_1-Unnamed_195
Caption: Here, we first confirm that the upregulated genes of the RUNX**1**  Supplementary Tables 1 to 7

Genes (20): ACTB, AGER, ARHGAP6, CHD2, DOCK1, DVL2, EMD, GSTO1, KLC2, LY6G6D, PCMTD2, RBBP5, RNF149, SEC24A, SLC44A5, THEMIS2, TRIO, TUBB2A, ZDHHC14, ZNF75A
Column: 41375_2022_1508_MOESM1_ESM.xlsx-Supplementary_Table_1-Unnamed_196
Caption: Here, we first confirm that the upregulated genes of the RUNX**1**  Supplementary Tables 1 to 7

Genes (20): ADRA2A, CRYBG3, DEPP1, DPY19L1, FLT3LG, FMC1, H2BC7, H3C7, JCHAIN, KLHL17, NANP, PBX1, RING1, RPL13A, SH3BP5L, TGM5, TIGD7, TPM4, TUBB6, VPS26C
Column: 41375_2022_1508_MOESM1_ESM.xlsx-Supplementary_Table_1-Unnamed_197
Caption: Here, we first confirm that the upregulated genes of the RUNX**1**  Supplementary Tables 1 to 7

Genes (20): BACC1, BEX1, DOK2, EMILIN1, ENTREP3, GGA1, H2AC6, IL10RB, MAP3K9, MMP8, MTCL1, PPP2R1A, RALGAPA2, RHOG, RNF2, SMG6, SOCS2, UBA5, UBXN1, ZMYND19
Column: 41375_2022_1508_MOESM1_ESM.xlsx-Supplementary_Table_1-Unnamed_198
Caption: Here, we first confirm that the upregulated genes of the RUNX**1**  Supplementary Tables 1 to 7

Genes (20): AGPAT1, ARVCF, AZU1, B4GALT6, DCPS, DHPS, EMC9, H3C10, KLHL5, KRTAP4-3, NUCB2, RPS27A, SH2B3, SNAP47, ST3GAL1, STON2, THRB, TRPC6, UBE2J1, ZNF581
Column: 41375_2022_1508_MOESM1_ESM.xlsx-Supplementary_Table_1-Unnamed_199
Caption: Here, we first confirm that the upregulated genes of the RUNX**1**  Supplementary Tables 1 to 7

Genes (18): ELOVL5, FAT1, GNB1, GTF2A1, ISCU, MATK, METTL13, NXF3, PFKFB3, PLAU, POLE, RSPO3, RUNX1, S100B, SLC35B2, SPSB3, UCHL1, ZFTRAF1
Column: 41375_2022_1508_MOESM1_ESM.xlsx-Supplementary_Table_1-Unnamed_200
Caption: Here, we first confirm that the upregulated genes of the RUNX**1**  Supplementary Tables 1 to 7

Genes (19): ANKZF1, BTBD9, CDH9, FUT7, GALC, H2BC11, KAT2B, MAP3K13, PMAIP1, PPM1N, PPP1R37, PRKG1, RUNX1, SAMD4B, SLC12A7, SYCE2, TMEM150A, U2AF1L4, UNG
Column: 41375_2022_1508_MOESM1_ESM.xlsx-Supplementary_Table_1-Unnamed_201
Caption: Here, we first confirm that the upregulated genes of the RUNX**1**  Supplementary Tables 1 to 7

Genes (19): ABT1, ARHGAP19, ATG9A, CAPZA2, CXCL9, GANAB, GDF10, KIAA0753, MXD1, NMT2, RNF5, RUNX2, SRGAP3, STARD9, TLN2, TLR9, USP18, VASP, ZFAND2A
Column: 41375_2022_1508_MOESM1_ESM.xlsx-Supplementary_Table_1-Unnamed_202
Caption: Here, we first confirm that the upregulated genes of the RUNX**1**  Supplementary Tables 1 to 7

Genes (15): CNEP1R1, DCTN4, H2BC8, HEXIM1, IFITM3, ITGB3, JMY, LEPROTL1, LHFPL5, PRKAB1, RYBP, TAF6L, TAGLN2, TULP3, UXS1
Column: 41375_2022_1508_MOESM1_ESM.xlsx-Supplementary_Table_1-Unnamed_203
Caption: Here, we first confirm that the upregulated genes of the RUNX**1**  Supplementary Tables 1 to 7

Genes (18): ARMC5, CBFA2T3, CYTH4, EIF5A, ENTPD7, HBEGF, IZUMO4, MIER3, NDST2, NFIB, OTULIN, PCDHGA11, PDE4A, SCMH1, SH3BP2, STAT5B, TRAPPC9, WDR43
Column: 41375_2022_1508_MOESM1_ESM.xlsx-Supplementary_Table_1-Unnamed_204
Caption: Here, we first confirm that the upregulated genes of the RUNX**1**  Supplementary Tables 1 to 7

Genes (16): ADAMTS4, ANKLE2, BCL3, DMWD, ESYT2, H4C5, JADE2, LUC7L, NAGA, PDE5A, PGAP4, PTPN4, SEM1, TFAP2D, UNC13D, ZNF841
Column: 41375_2022_1508_MOESM1_ESM.xlsx-Supplementary_Table_1-Unnamed_205
Caption: Here, we first confirm that the upregulated genes of the RUNX**1**  Supplementary Tables 1 to 7

Genes (16): BMF, CA11, CHMP7, EVL, FOXJ2, GATA2, HEATR3, LDLRAD3, LRRC14, MAPKAPK2, NBEAL2, PROCA1, RCN3, SERPINB13, SIGIRR, SLC18A2
Column: 41375_2022_1508_MOESM1_ESM.xlsx-Supplementary_Table_1-Unnamed_206
Caption: Here, we first confirm that the upregulated genes of the RUNX**1**  Supplementary Tables 1 to 7

Genes (17): C4orf36, CRIM1, FASLG, H3C3, HSPA6, JAZF1, MAD1L1, MANF, MPDU1, MYADM, MZF1, PACS2, PPBP, RARA, SETD1A, SPTBN4, ZSCAN31
Column: 41375_2022_1508_MOESM1_ESM.xlsx-Supplementary_Table_1-Unnamed_207
Caption: Here, we first confirm that the upregulated genes of the RUNX**1**  Supplementary Tables 1 to 7

Genes (16): ABHD16B, ARHGEF3, CHD9, DNAH8, DPAGT1, KIAA0513, MATN2, MRPL58, PCDHGA12, POLG2, SART3, SETD1B, TGDS, TNFRSF10A, TSPAN4, VASP
Column: 41375_2022_1508_MOESM1_ESM.xlsx-Supplementary_Table_1-Unnamed_208
Caption: Here, we first confirm that the upregulated genes of the RUNX**1**  Supplementary Tables 1 to 7

Genes (15): ALPK1, BRF1, CNR2, GRK2, LCK, MEF2C, MGAT4B, MLC1, PARD3B, PNRC1, SIN3A, STOML1, TSFM, U2AF2, VPS26C
Column: 41375_2022_1508_MOESM1_ESM.xlsx-Supplementary_Table_1-Unnamed_209
Caption: Here, we first confirm that the upregulated genes of the RUNX**1**  Supplementary Tables 1 to 7

Genes (17): ABO, ACTN1, DNAAF3, H3C4, INO80B, KISS1R, LAPTM5, PA2G4, PNPLA7, PPM1M, QPRT, RNASE6, SH2D3C, SIN3B, SPAG8, SRGN, YAE1
Column: 41375_2022_1508_MOESM1_ESM.xlsx-Supplementary_Table_1-Unnamed_210
Caption: Here, we first confirm that the upregulated genes of the RUNX**1**  Supplementary Tables 1 to 7

Genes (17): CD180, CORO2A, EEA1, EIF5A, FAM167B, FAM234A, GBP5, H2AC7, LCN2, MANF, PRKAG2, RTBDN, RTKN, SMARCA2, TMEM205, UBAC1, UBC
Column: 41375_2022_1508_MOESM1_ESM.xlsx-Supplementary_Table_1-Unnamed_211
Caption: Here, we first confirm that the upregulated genes of the RUNX**1**  Supplementary Tables 1 to 7

Genes (17): AGAP2, ALOX5AP, CLEC2B, CYFIP1, H4C11, LY6G6D, NUDT3, PDZD8, PEAK3, RNF166, SMARCA4, SNX30, SPATA12, SPX, TPST2, TTC29, UCP2
Column: 41375_2022_1508_MOESM1_ESM.xlsx-Supplementary_Table_1-Unnamed_212
Caption: Here, we first confirm that the upregulated genes of the RUNX**1**  Supplementary Tables 1 to 7

Genes (17): CCDC57, CNIH2, H1-2, H2AC16, JUP, LMO2, MDP1, P2RY2, PF4, RASSF7, RC3H2, RUNX1, SMARCB1, TXLNB, UCN2, UCP1, USP3
Column: 41375_2022_1508_MOESM1_ESM.xlsx-Supplementary_Table_1-Unnamed_213
Caption: Here, we first confirm that the upregulated genes of the RUNX**1**  Supplementary Tables 1 to 7

Genes (17): ACVR2A, APBB1IP, CD27, COX6A1, CYC1, EGFL7, G3BP1, GALNT10, H3C1, RECQL4, SMARCC1, SPATA9, ST6GAL2, STAU2, TMEM8B, TOMM34, USP39
Column: 41375_2022_1508_MOESM1_ESM.xlsx-Supplementary_Table_1-Unnamed_214
Caption: Here, we first confirm that the upregulated genes of the RUNX**1**  Supplementary Tables 1 to 7

Genes (17): CD248, CSDE1, EIF1, FOSL1, GYPC, KIF21B, LMNTD2, NDUFS2, PCDHGA9, PCOLCE, PML, SETD9, SMARCC2, STAC, STING1, UBR3, ZNF787
Column: 41375_2022_1508_MOESM1_ESM.xlsx-Supplementary_Table_1-Unnamed_215
Caption: Here, we first confirm that the upregulated genes of the RUNX**1**  Supplementary Tables 1 to 7

Genes (16): ANKRD11, ANKRD33B, C1orf162, ELMOD2, FRYL, MESP1, OTULIN, PPP2R5D, SIT1, SLC44A5, SMARCD1, SSBP4, STOM, TTC7A, ZFP64, ZNF771
Column: 41375_2022_1508_MOESM1_ESM.xlsx-Supplementary_Table_1-Unnamed_216
Caption: Here, we first confirm that the upregulated genes of the RUNX**1**  Supplementary Tables 1 to 7

Genes (17): ALG1L2, ATG9A, BLVRB, BMF, CD6, CREB3, IDS, ITGB7, MARF1, MRM1, MRPL10, NRXN3, PBX1, SMARCD2, TTLL1, UBC, ZNF213
Column: 41375_2022_1508_MOESM1_ESM.xlsx-Supplementary_Table_1-Unnamed_217
Caption: Here, we first confirm that the upregulated genes of the RUNX**1**  Supplementary Tables 1 to 7

Genes (17): AHSP, ATP5MF, BAHCC1, BEX1, C20orf203, CD300C, CHMP4A, FOXO1, H2AC13, LOXL1, MYO1D, POLR2L, RANBP3, SLC39A13, SMARCD3, SP1, TENT5C
Column: 41375_2022_1508_MOESM1_ESM.xlsx-Supplementary_Table_1-Unnamed_218
Caption: Here, we first confirm that the upregulated genes of the RUNX**1**  Supplementary Tables 1 to 7

Genes (17): ARHGAP4, ATP5MF-PTCD1, BBC3, C16orf54, C8orf82, DRC10, FAM151B, GDI2, H2BC5, PRDM11, PXN, RNASEH2B, RNPEPL1, SEMA4D, SMARCE1, TRPC6, USP53
Column: 41375_2022_1508_MOESM1_ESM.xlsx-Supplementary_Table_1-Unnamed_219
Caption: Here, we first confirm that the upregulated genes of the RUNX**1**  Supplementary Tables 1 to 7

Genes (17): CAMLG, CBFB, CLN8, ETV3L, FAT1, GPR180, GPR68, HNRNPL, KCNK17, PDZD7, PKM, PLK3, RETN, SAMD4B, SLC45A4, SOCS3, TAP2
Column: 41375_2022_1508_MOESM1_ESM.xlsx-Supplementary_Table_1-Unnamed_220
Caption: Here, we first confirm that the upregulated genes of the RUNX**1**  Supplementary Tables 1 to 7

Genes (15): ATF7IP, CD44, CDH9, CFLAR, CLP1, CRLF2, EPC1, H2BC13, LIN54, LRG1, MEA1, NAT10, NEURL4, PMVK, SOCS4
Column: 41375_2022_1508_MOESM1_ESM.xlsx-Supplementary_Table_1-Unnamed_221
Caption: Here, we first confirm that the upregulated genes of the RUNX**1**  Supplementary Tables 1 to 7

Genes (17): FLAD1, GDF10, GNA12, HPCAL1, HRH2, IFNGR2, LRRC8C, MBNL1, MRPL53, NRROS, PIK3R2, RALGDS, SETD1A, SNTB1, SOX4, SPI1, ZFHX2
Column: 41375_2022_1508_MOESM1_ESM.xlsx-Supplementary_Table_1-Unnamed_222
Caption: Here, we first confirm that the upregulated genes of the RUNX**1**  Supplementary Tables 1 to 7

Genes (16): ADGRE2, APBA2, BTK, CDT1, CRLF2, CRYBB1, CSDE1, DGKZ, GSTZ1, LIMD1, PJA2, SH2B3, SLC39A1, SRC, THTPA, VWA8
Column: 41375_2022_1508_MOESM1_ESM.xlsx-Supplementary_Table_1-Unnamed_223
Caption: Here, we first confirm that the upregulated genes of the RUNX**1**  Supplementary Tables 1 to 7

Genes (15): CACUL1, COPS4, GK, H1-1, IL12RB1, INTS9, LPCAT3, NEURL4, PNP, POMT2, SCML1, TAL1, TENT5C, TMEM273, ZNF837
Column: 41375_2022_1508_MOESM1_ESM.xlsx-Supplementary_Table_1-Unnamed_224
Caption: Here, we first confirm that the upregulated genes of the RUNX**1**  Supplementary Tables 1 to 7

Genes (15): CLDN7, COLGALT2, DVL2, FIP1L1, FOSB, FRAT1, HCRT, HDAC4, HERC4, HLA-E, IL21R, LRRC46, SIKE1, TCF12, VAMP1
Column: 41375_2022_1508_MOESM1_ESM.xlsx-Supplementary_Table_1-Unnamed_225
Caption: Here, we first confirm that the upregulated genes of the RUNX**1**  Supplementary Tables 1 to 7

Genes (15): ALDOA, ARHGAP25, CASP10, DDX5, EIF4A1, IFITM1, IPO4, KLHDC3, PBXIP1, PSMB5, SQOR, STXBP5, TCF3, TNFRSF1A, UBXN8
Column: 41375_2022_1508_MOESM1_ESM.xlsx-Supplementary_Table_1-Unnamed_226
Caption: Here, we first confirm that the upregulated genes of the RUNX**1**  Supplementary Tables 1 to 7

Genes (16): CCDC169, CDK9, CKS2, CSRP1, DGKH, ETNK1, GSK3A, H2BC6, H3C3, LONRF1, RIPOR2, RPS6KA1, THBS1, TREX1, TRIM8, TRPM1
Column: 41375_2022_1508_MOESM1_ESM.xlsx-Supplementary_Table_1-Unnamed_227
Caption: Here, we first confirm that the upregulated genes of the RUNX**1**  Supplementary Tables 1 to 7

Genes (16): CDC5L, EOLA1, FAR2, H2AC8, HSPA1B, LRIG1, LTA, MBP, MNT, PLPPR3, SIGLEC8, SLC33A2, SMIM3, TJP1, WNT2B, XPO7
Column: 41375_2022_1508_MOESM1_ESM.xlsx-Supplementary_Table_1-Unnamed_228
Caption: Here, we first confirm that the upregulated genes of the RUNX**1**  Supplementary Tables 1 to 7

Genes (15): ARL6IP5, CATSPERG, CCDC159, CDH17, CHUK, DCDC2B, DPAGT1, GHSR, IRF7, LGALS2, PLXNA4, RGS3, RPL36AL, SIGLEC6, TNFRSF18
Column: 41375_2022_1508_MOESM1_ESM.xlsx-Supplementary_Table_1-Unnamed_229
Caption: Here, we first confirm that the upregulated genes of the RUNX**1**  Supplementary Tables 1 to 7

Genes (15): AP4B1, BAG2, CARD8, CRLF2, LASP1, MARK2, PCSK4, PIWIL4, RNASEH2B, SETD7, SLC39A14, STAT6, TNRC6A, TSPO, TUSC2
Column: 41375_2022_1508_MOESM1_ESM.xlsx-Supplementary_Table_1-Unnamed_230
Caption: Here, we first confirm that the upregulated genes of the RUNX**1**  Supplementary Tables 1 to 7

Genes (15): ANKZF1, ATP11A, CYRIA, DES, FRYL, HSP90AB1, IL2RA, JDP2, KIFC2, MGAT4B, PTK7, QTRT1, SIRPA, TNRC6B, UBE2G1
Column: 41375_2022_1508_MOESM1_ESM.xlsx-Supplementary_Table_1-Unnamed_231
Caption: Here, we first confirm that the upregulated genes of the RUNX**1**  Supplementary Tables 1 to 7

Genes (15): ABHD15, ALOX5AP, ARHGEF6, COBLL1, CYP4F3, FARSA, JAG1, LSM4, MYO7A, NDUFV1, NXF1, RAB27A, RIN1, TNRC6C, UBB
Column: 41375_2022_1508_MOESM1_ESM.xlsx-Supplementary_Table_1-Unnamed_232
Caption: Here, we first confirm that the upregulated genes of the RUNX**1**  Supplementary Tables 1 to 7

Genes (15): ACSL1, ATP5MJ, BID, CDKN2D, FCHSD2, H2BC6, ICOS, MATCAP1, MGAT2, PNPLA6, SCIMP, SLC3A2, ST3GAL6, TP73, TXN
Column: 41375_2022_1508_MOESM1_ESM.xlsx-Supplementary_Table_1-Unnamed_233
Caption: Here, we first confirm that the upregulated genes of the RUNX**1**  Supplementary Tables 1 to 7

Genes (15): AZIN2, C20orf203, DSE, FGD3, NOL3, OCIAD1, PLEKHM3, PPM1F, RIN2, SLC33A2, SSTR2, STN1, SYCP2, UBA52, ZDHHC7
Column: 41375_2022_1508_MOESM1_ESM.xlsx-Supplementary_Table_1-Unnamed_234
Caption: Here, we first confirm that the upregulated genes of the RUNX**1**  Supplementary Tables 1 to 7

Genes (15): ARG1, BIN1, CCDC107, CTNNBL1, CYTIP, H2AC12, HMGN4, IDI1, IL19, PRDX5, RAB40C, RAP1GAP2, SERTAD3, SRSF4, UBB
Column: 41375_2022_1508_MOESM1_ESM.xlsx-Supplementary_Table_1-Unnamed_235
Caption: Here, we first confirm that the upregulated genes of the RUNX**1**  Supplementary Tables 1 to 7

Genes (15): ALDH16A1, ARHGEF1, ATP8B2, C11orf16, CDT1, PADI2, PHETA2, PPP2R5C, PRKAR1A, RAB1B, RPS11, SBNO2, ST18, STK16, UBC
Column: 41375_2022_1508_MOESM1_ESM.xlsx-Supplementary_Table_1-Unnamed_236
Caption: Here, we first confirm that the upregulated genes of the RUNX**1**  Supplementary Tables 1 to 7

Genes (15): ADGRE2, ARHGEF7, CLP1, DAPK2, H4C12, HLA-E, INO80C, MORF4L1, PCSK4, PGM1, PIH1D1, PPP3CC, SENP1, TOR1B, WDR5
Column: 41375_2022_1508_MOESM1_ESM.xlsx-Supplementary_Table_1-Unnamed_237
Caption: Here, we first confirm that the upregulated genes of the RUNX**1**  Supplementary Tables 1 to 7

Genes (13): ANKRD33B, FFAR3, GSN, H2BC10, MECR, MSL3, MUC8, SHARPIN, SPATA46, TONSL, TRMT112, YAF2, YBX2
Column: 41375_2022_1508_MOESM1_ESM.xlsx-Supplementary_Table_1-Unnamed_238
Caption: Here, we first confirm that the upregulated genes of the RUNX**1**  Supplementary Tables 1 to 7

Genes (15): APEX1, CASKIN2, DCLRE1B, ERAP1, FBXW9, FLT1, H2BC12, LSM2, MLPH, NPL, RASSF5, TIGD5, TNFRSF10D, TNFRSF14, YAP1
Column: 41375_2022_1508_MOESM1_ESM.xlsx-Supplementary_Table_1-Unnamed_239
Caption: Here, we first confirm that the upregulated genes of the RUNX**1**  Supplementary Tables 1 to 7

Genes (15): ADAM8, C2CD2L, COPS6, ECE1, H4C11, H4C16, KRTAP4-11, MBNL3, POLI, PPP4C, REEP5, SENP3, SSH3, TBCD, ZFPM1
Column: 41375_2022_1508_MOESM1_ESM.xlsx-Supplementary_Table_1-Unnamed_240
Caption: Here, we first confirm that the upregulated genes of the RUNX**1**  Supplementary Tables 1 to 7

Genes (13): AGPAT1, ARSG, ASNSD1, ATP6V1G2, CALCOCO2, CCDC106, GNA15, IARS1, LGMN, PLAU, SLC16A5, TDRD9, XKR6
Column: 41375_2022_1508_MOESM1_ESM.xlsx-Supplementary_Table_1-Unnamed_241
Caption: Here, we first confirm that the upregulated genes of the RUNX**1**  Supplementary Tables 1 to 7

Genes (14): C2CD4D, CSRNP1, GMFG, GRAMD4, GSDMD, GTF3C2, H2BC3, MLST8, MRPL52, NSFL1C, RIOX2, TOP1MT, VPS28, WDFY3
Column: 41375_2022_1508_MOESM1_ESM.xlsx-Supplementary_Table_1-Unnamed_242
Caption: Here, we first confirm that the upregulated genes of the RUNX**1**  Supplementary Tables 1 to 7

Genes (14): AIF1, ASDURF, CDC25C, CLTCL1, CXCR4, H2AC8, LAP3, MOV10L1, SCIMP, SLC9A7, SMPD2, TRIP6, TSPAN31, WDR41
Column: 41375_2022_1508_MOESM1_ESM.xlsx-Supplementary_Table_1-Unnamed_243
Caption: Here, we first confirm that the upregulated genes of the RUNX**1**  Supplementary Tables 1 to 7

Genes (14): ADD1, AMZ2, BLOC1S6, EEF1D, GAB3, H4C4, KLF11, LTA, RAB27A, RELL2, RET, SNX2, WDR36, XPNPEP2
Column: 41375_2022_1508_MOESM1_ESM.xlsx-Supplementary_Table_1-Unnamed_244
Caption: Here, we first confirm that the upregulated genes of the RUNX**1**  Supplementary Tables 1 to 7

Genes (14): ANXA1, CIITA, FAM53C, JSRP1, PFKM, PLCD3, PPIL6, RFX2, RIMKLB, RNF31, SCAMP2, SGTA, SH3TC1, SKAP1
Column: 41375_2022_1508_MOESM1_ESM.xlsx-Supplementary_Table_1-Unnamed_245
Caption: Here, we first confirm that the upregulated genes of the RUNX**1**  Supplementary Tables 1 to 7

Genes (13): GANAB, GLB1L, HGH1, KRTAP12-4, MB21D2, MXRA7, NR3C1, RAB37, RBMS1, SLC6A20, SRPK2, TNNI2, UBXN2A
Column: 41375_2022_1508_MOESM1_ESM.xlsx-Supplementary_Table_1-Unnamed_246
Caption: Here, we first confirm that the upregulated genes of the RUNX**1**  Supplementary Tables 1 to 7

Genes (14): CTSD, DDX39A, DENND4B, FBXL22, IRF2BP1, KDM3A, NCR3LG1, PCDHGC5, RINL, SLC12A2, SSBP4, STK24, USP21, ZCCHC7
Column: 41375_2022_1508_MOESM1_ESM.xlsx-Supplementary_Table_1-Unnamed_247
Caption: Here, we first confirm that the upregulated genes of the RUNX**1**  Supplementary Tables 1 to 7

Genes (14): ATAD2B, CCDC97, CEP95, COASY, HSD17B1, MOV10, NCAPD2, NFKBIL1, RAB7A, RNF5, RPS18, SIGLEC5, TCTN1, WDR37
Column: 41375_2022_1508_MOESM1_ESM.xlsx-Supplementary_Table_1-Unnamed_248
Caption: Here, we first confirm that the upregulated genes of the RUNX**1**  Supplementary Tables 1 to 7

Genes (14): ALOX5AP, ASB8, C10orf143, DHPS, GUK1, HDAC3, KIF21A, MVB12B, NCLN, OAF, RAB14, TRIO, ZNF333, ZNF787
Column: 41375_2022_1508_MOESM1_ESM.xlsx-Supplementary_Table_1-Unnamed_249
Caption: Here, we first confirm that the upregulated genes of the RUNX**1**  Supplementary Tables 1 to 7

Genes (14): ABCA7, BCL7B, BRMS1, CAAP1, DPY19L1, FBXW9, GFI1, ING1, MAF1, NOS1AP, SIGLEC6, SNX10, TLN1, VPS52
Column: 41375_2022_1508_MOESM1_ESM.xlsx-Supplementary_Table_1-Unnamed_250
Caption: Here, we first confirm that the upregulated genes of the RUNX**1**  Supplementary Tables 1 to 7

Genes (14): CFAP69, CTSD, DGKZ, EXOSC5, FXYD2, H2BC8, IL10RB, MLX, PSME2, RALGAPA2, SPDL1, SPINK2, TMEM151A, TRABD
Column: 41375_2022_1508_MOESM1_ESM.xlsx-Supplementary_Table_1-Unnamed_251
Caption: Here, we first confirm that the upregulated genes of the RUNX**1**  Supplementary Tables 1 to 7

Genes (13): ACBD4, ARRB2, BCOR, BIN2, C18orf32, DUSP22, FAM111B, IRF8, MAP7D2, NUCB2, RNASE3, SAMHD1, SLC37A2
Column: 41375_2022_1508_MOESM1_ESM.xlsx-Supplementary_Table_1-Unnamed_252
Caption: Here, we first confirm that the upregulated genes of the RUNX**1**  Supplementary Tables 1 to 7

Genes (14): ABCB9, ACTRT3, CCDC169-SOHLH2, ELOVL5, HPCAL1, MOB3C, NFKB1, PPIL6, PPP1R37, SPMIP4, TAF10, TBC1D14, ZC3H10, ZNF821
Column: 41375_2022_1508_MOESM1_ESM.xlsx-Supplementary_Table_1-Unnamed_253
Caption: Here, we first confirm that the upregulated genes of the RUNX**1**  Supplementary Tables 1 to 7

Genes (13): BAK1, EIF5A2, GALC, GMCL2, GPX4, HCK, MATR3, NAA40, NOC2L, OGFOD2, RMDN3, RPS19BP1, TLNRD1
Column: 41375_2022_1508_MOESM1_ESM.xlsx-Supplementary_Table_1-Unnamed_254
Caption: Here, we first confirm that the upregulated genes of the RUNX**1**  Supplementary Tables 1 to 7

Genes (14): DCP2, DOCK10, ENPP5, GPR137, KRTAP4-5, LYPLA2, NMT2, PDE8B, REPIN1, RGS18, SEMA4A, TLE3, UBL5, VEZF1
Column: 41375_2022_1508_MOESM1_ESM.xlsx-Supplementary_Table_1-Unnamed_255
Caption: Here, we first confirm that the upregulated genes of the RUNX**1**  Supplementary Tables 1 to 7

Genes (14): ATP6V0C, CORO2A, ENTREP3, EVI2A, JMY, LEMD3, MEAK7, NELFCD, OST4, OTUD7B, RNF157, SCYL1, SLC33A2, TMEM256
Column: 41375_2022_1508_MOESM1_ESM.xlsx-Supplementary_Table_1-Unnamed_256
Caption: Here, we first confirm that the upregulated genes of the RUNX**1**  Supplementary Tables 1 to 7

Genes (14): AIM2, ARHGEF1, ATF3, CD40LG, ENTPD7, ERF, EYA3, MIOS, MRPL51, POLR2E, SPECC1, TBC1D14, ZNF276, ZNF628
Column: 41375_2022_1508_MOESM1_ESM.xlsx-Supplementary_Table_1-Unnamed_257
Caption: Here, we first confirm that the upregulated genes of the RUNX**1**  Supplementary Tables 1 to 7

Genes (14): ARHGAP45, C12orf57, FAT2, MEIS1, MOSPD3, PDE5A, PDE8A, PLEK, SEMA6B, SMPD2, SRCAP, TMEM106B, TXLNB, ZMYND8
Column: 41375_2022_1508_MOESM1_ESM.xlsx-Supplementary_Table_1-Unnamed_258
Caption: Here, we first confirm that the upregulated genes of the RUNX**1**  Supplementary Tables 1 to 7

Genes (14): ADGRG5, ARHGEF6, ARRDC3, LGALS14, MED4, NQO2, NUP153, PRSS55, SLC18A2, TNFRSF12A, TNFSF9, TOP1MT, UQCC6, WASF3
Column: 41375_2022_1508_MOESM1_ESM.xlsx-Supplementary_Table_1-Unnamed_259
Caption: Here, we first confirm that the upregulated genes of the RUNX**1**  Supplementary Tables 1 to 7

Genes (14): CARS2, CEBPE, DVL2, EFHB, FAM168B, H2BC9, IBA57, JAZF1, P2RY6, PI16, SLC7A11, SYNM, TNFRSF14, TOLLIP
Column: 41375_2022_1508_MOESM1_ESM.xlsx-Supplementary_Table_1-Unnamed_260
Caption: Here, we first confirm that the upregulated genes of the RUNX**1**  Supplementary Tables 1 to 7

Genes (13): AHCY, BMF, CAPZB, CSNK1G2, DCAF8, DDIT4, HSP90B1, JMJD6, LGALSL, MATN2, RPS6KB2, RTEL1, STARD10
Column: 41375_2022_1508_MOESM1_ESM.xlsx-Supplementary_Table_1-Unnamed_261
Caption: Here, we first confirm that the upregulated genes of the RUNX**1**  Supplementary Tables 1 to 7

Genes (14): ABHD17A, ASB1, CEACAM1, DUSP5, DYM, EVL, GPBP1, METTL23, MLC1, MOK, NEK6, ROCK1, SLFN14, ZNF689
Column: 41375_2022_1508_MOESM1_ESM.xlsx-Supplementary_Table_1-Unnamed_262
Caption: Here, we first confirm that the upregulated genes of the RUNX**1**  Supplementary Tables 1 to 7

Genes (13): ACTN1, ALDH4A1, CCNA1, CD68, COPS6, DRC8, FERMT3, HOXA1, KLRD1, NDRG3, PELO, TFPT, TUBB1
Column: 41375_2022_1508_MOESM1_ESM.xlsx-Supplementary_Table_1-Unnamed_263
Caption: Here, we first confirm that the upregulated genes of the RUNX**1**  Supplementary Tables 1 to 7

Genes (12): ADNP2, CBX4, CD19, CORO2A, HSPA5, ITGA1, LARP1, NR1H2, PPP1R35, RNF182, TXNDC17, ZNF696
Column: 41375_2022_1508_MOESM1_ESM.xlsx-Supplementary_Table_1-Unnamed_264
Caption: Here, we first confirm that the upregulated genes of the RUNX**1**  Supplementary Tables 1 to 7

Genes (14): ARID3A, GPR137, HEY2, LONRF2, LTB, MRPS10, PCNA, PDZD8, PTBP1, RALY, RIPOR1, RNASE2, XPNPEP2, ZNF385A
Column: 41375_2022_1508_MOESM1_ESM.xlsx-Supplementary_Table_1-Unnamed_265
Caption: Here, we first confirm that the upregulated genes of the RUNX**1**  Supplementary Tables 1 to 7

Genes (14): ARHGAP25, CARD19, COL26A1, CYCS, HMBOX1, LST1, OCSTAMP, OPRL1, P2RY2, PTCH1, RPL36A-HNRNPH2, SASH3, SLC37A4, TMEM234
Column: 41375_2022_1508_MOESM1_ESM.xlsx-Supplementary_Table_1-Unnamed_266
Caption: Here, we first confirm that the upregulated genes of the RUNX**1**  Supplementary Tables 1 to 7

Genes (13): ARAP1, BACC1, CCDC88C, ETFB, GALNT10, HSPA4L, MT1B, MYO1F, NEMP2, PDP2, RPL36A, TECPR2, UQCC3
Column: 41375_2022_1508_MOESM1_ESM.xlsx-Supplementary_Table_1-Unnamed_267
Caption: Here, we first confirm that the upregulated genes of the RUNX**1**  Supplementary Tables 1 to 7

Paper: PMC8885404 (part 4 of 7)
